Gene lists read by software from the paper's tables and supplementary files (Rummagene). Names were converted to human gene symbols, whatever the organism studied; row order is not kept.

Genes (5): ABCB1 ABCC2 ABCG2 CYP3A4 CYP3A5
Column: v1.xml-Table_2-Gene; v1.xml-Table_3-Gene

Paper: PMC3755037
